Source: Rummagene, which extracts columns of genes from supplementary tables. Genes are given as human symbols even where the study used another organism, and not in the table's order.

Genes (19): C10orf90, CASP7, CEP250, CERKL, CLCN1, CLRN1, CNGB1, EBAG9, EYS, FUT2, GJB2, INS, NPHS1, PCK1, SERPINA1, SOD1, TMEM214, TRIM37, UGT1A6
Column: 41586_2022_Article_5420.nxml--Gene; 41586_2022_5420_MOESM7_ESM.xlsx-Table2manuscript-Gene
Caption: In light of the global enrichment of deleterious variants in Finland3,**1**  Recessive associationsCLRN1Sensorineural hearing lossCEP250TRIM37CERKLCNGB1EYSC10orf90NPHS1SOD1PCK1GJB2CASP7CLCN1SERPINA1EBAG9TMEM214FUT2IGHG3UGT1A6INS

Genes (40): ABCA13, ACOXL, APPL2, C10orf90, C15orf40, CASP7, CEP250, CERKL, CLCN1, CLRN1, CNGB1, DMBT1, DNAH3, DST, EXPH5, EYS, FUT2, GJB2, INS, LRBA, NPHS1, PCK1, PKHD1L1, PLTP, POFUT4, RAMAC, SERPINA1, SIPA1L3, SLCO1A2, SOD1, TMEM214, TRIM37, TTF1, TTN, UGT1A3, UGT1A6, USP5, USP8, WDR62, ZNF415
Column: 41586_2022_5420_MOESM8_ESM.txt--gene
Caption: In light of the global enrichment of deleterious variants in Finland**3**  Summary statistics of coding variants with any recessive association with P < 10−7 (all available disease end-points, associations with P < 0.01)

Genes (377): ABCA13, ABCB11, ABCG2, ABCG5, ABCG8, ABI3, ACE, ACOXL, ADAM15, ADAMTS7, ADH1B, AGT, AGTRAP, AIRE, AKAP12, ALDH16A1, ALDH4A1, ANGPTL7, ANKDD1B, ANKRD31, ANO7, ANXA11, APOA4, APOA5, APOB, APOE, APPL2, ARFRP1, ARHGAP22, ARHGAP45, ARMS2, ASPM, ATG4D, ATM, BAG3, BCAM, BCL2L11, BDNF, BSN, BUD13, C10orf90, C15orf40, C1QTNF6, C1orf167, C3, C5, CAND2, CARF, CASP7, CASP8, CAST, CBFA2T3, CBLC, CCDC159, CCDC17, CCDC181, CCNI2, CCNT2, CDCA2, CDHR3, CDK5RAP2, CDK5RAP3, CDT1, CELSR2, CEP128, CEP250, CERKL, CFH, CFHR4, CFHR5, CHEK2, CHMP4C, CHRNA5, CIMAP1A, CLCN1, CLCN6, CLPTM1, CLRN1, CNGB1, COL17A1, COL4A3, CPED1, CRB3, CREB3L1, CT47B1, CTDNEP1, CTLA4, CTU2, CYP2W1, CYP4V2, DAB1, DBH, DCLRE1B, DISP3, DMBT1, DMPK, DMRT3, DNAH3, DSC1, DST, DYNC2LI1, EDNRA, ELN, EML2, ENPEP, ERAP1, ERBB2, ERCC2, EXOC3L2, EXPH5, EYS, F2, F5, FAM151A, FAM184A, FANCA, FANCI, FAT3, FCGR2A, FES, FFAR3, FGA, FGD6, FHL5, FLACC1, FLG, FUT2, FUT6, GAS2L2, GBA1, GCKR, GCSAML, GJB2, GJD3, GNA12, GNL3, GOLGA8M, GPN1, GPR35, GPRASP2, GPSM1, GPX1, GRID2IP, GSDMA, GSDMB, GSTO2, HAVCR1, HDAC7, HHIPL1, HLX, HMCN2, HNF1A, HNF4A, HOXB13, HTT, IDUA, IFIH1, IL13, IL17REL, IL23R, IL33R, IL4R, IL6R, INS, INS-IGF2, IRAK3, JAK2, KATNAL2, KCNU1, KCTD10, KIFAP3, KLF2, KLK3, KLKB1, KRI1, KRT5, KRT75, KRTAP5-4, LAMA5, LCT, LDLR, LGR5, LOXL1, LPA, LRBA, LRP4, LRRC34, LRRC63, LRRK1, LSP1, MAP3K19, MARCHF8, MARK4, MC1R, MEIOSIN, MFGE8, MGST3, MMAB, MMP14, MORC4, MROH7, MST1, MTAP, MTNR1B, MUC5AC, MUC5B, MUC6, MVD, MXRA5, MYBPC3, MYH14, MYH7B, MYOC, NCAN, NCF2, NELL1, NFATC1, NOD2, NPAT, NPHS1, OBP2B, OCA2, OR4A47, OR4C6, OTOGL, PABPN1L, PAFAH1B2, PALB2, PAM, PARS2, PARVB, PCK1, PCSK9, PDCD6IP, PHETA1, PIEZO1, PITX2, PKHD1L1, PLCD1, PLCE1, PLEKHA1, PLEKHA3, PLTP, PNO1, PNPLA3, POC5, POFUT4, POGLUT3, POLK, POU5F1B, PPARG, PPIP5K2, PPP1R26, PPP1R37, PPP4R4, PRDM7, PREPL, PRKCSH, PROCR, PSMB7, PTPN22, R3HDM1, RAMAC, RFX6, RNASEK, RNF43, RPL13, RPL3L, RTEL1, SAMM50, SCGB1D2, SCN5A, SECISBP2L, SELENON, SEMA3F, SERPINA1, SERTAD4, SESN1, SFR1, SH2B3, SIGLEC11, SIPA1L3, SIX5, SIX6, SLC22A1, SLC22A4, SLC25A37, SLC2A4RG, SLC2A9, SLC30A8, SLC3A1, SLC44A2, SLC45A2, SLCO1A2, SMARCC2, SOD1, SPATA31H1, SPATA33, SPCS1, SPDL1, SPINK1, SRPK1, SRPX, STAB2, STARD3, STKLD1, STN1, STRA6, SUN1, SYNE1, SYNE2, SYPL2, TACC2, TBC1D2, TDRD15, TET1, TG, TGM3, TH, THADA, THBS3, TM6SF2, TMEM102, TMEM214, TMEM87B, TNFRSF13B, TNRC18, TRAK2, TRIM37, TRIM65, TRIOBP, TRMO, TSEN15, TTC39B, TTC8, TTF1, TTN, TUBA1C, TUBB1, TUBB3, TYK2, TYR, UBE3B, UGT1A3, UGT1A6, UGT1A7, UQCC1, USP5, USP8, VPS33B, VWF, WDR12, WDR62, WFS1, WNT16, WNT9B, XPA, YIPF2, ZAP70, ZBTB7B, ZFP36L2, ZKSCAN2, ZNF155, ZNF225, ZNF227, ZNF229, ZNF230, ZNF276, ZNF408, ZNF415, ZNF518B, ZNF574, ZNF800, ZNF831, ZPBP2, ZPR1, ZRANB3
Column: 41586_2022_5420_MOESM6_ESM.txt--gene
Caption: In light of the global enrichment of deleterious variants in Finland3,**1**  Any coding variant association in the additive or recessive model with P < 10−7 (all available disease end-points)

Genes (5): ASAH1, GC, TBXT, TGM2, TSHZ1
Column: 41586_2022_5420_MOESM6_ESM.txt--alt
Caption: In light of the global enrichment of deleterious variants in Finland3,**1**  Any coding variant association in the additive or recessive model with P < 10−7 (all available disease end-points)

Paper: PMC9849130
